Paper: PMC4689523
Gene lists read by software from the paper's tables and supplementary files (Rummagene). Names were converted to human gene symbols, whatever the organism studied; row order is not kept.

Column: pone.0145013.s012.docx-0-Gene_symbol
Caption: (Table A in **S8 Table**)  Alteration in gene expression and associated pathways following S6K1 and S6K2 siRNA silencing.Genes upregulated in response to both S6K1 and S6K2 siRNA (Table A). Pathways upregulated in response to both S6K1 and S6K2 siRNA (Table B). Genes downregulated in response to both S6K1 and S6K2 siRNA (Table C).(DOCX)  Click here for additional data file
Genes (191): ABCA1 ADGRA3 ADORA1 ALCAM ANKRD42 ANP32E AP4E1 ARL14EP ATIC ATP11A ATP1A1 ATP6AP2 ATP9B ATRX BICDL1 BIRC6 BOLA1 BROX BTG2 BTRC CADM4 CAND1 CASK CASP8AP2 CCDC150 CCDC85A CCP110 CD44 CD68 CDC7 CDC73 CDH1 CENATAC CENPP CEP120 CEP57 COX4I1 CRNKL1 CUL1 DCAF1 DCP1B DCUN1D2 DIP2A DLGAP2 DOCK9 EIF3G ELF1 ELOC ENSA ERI2 FA2H FAABTP FBLN2 FFAR3 FYRD1 GAK GALNT7 GID8 GPRIN3 HAUS1 HDDC2 HELZ HMGXB4 HNMT IL1RAP IL6R ITGA6 JADE1 JMJD1C KCNK6 KDM2B KDSR KLC1 KLF3 LCMT2 LONP2 LPCAT1 LRIG2 LRRC49 LSM14A LUC7L MAD2L1 MED13L MED23 MED8 MEX3C MKKS MLF2 MRPL11 MSRB1 MTCL2 MTMR4 MTNAP1 MTX2 NDC1 NEMP2 NEO1 NFS1 NR3C1 NRP1 NSD2 NSD3 ORC5 OSBPL3 OSGEPL1 PAIP2 PARM1 PAXIP1 PCMTD2 PDE8A PDLIM5 PGBD4 PGBD5 PLCB3 PPIL4 PPIP5K1 PPP1R3B PRIM1 PRPSAP1 PSTPIP2 PWP2 QKI RAB22A RAD50 RAD51C RAPH1 RBBP5 RBBP6 RC3H1 RERE RILPL1 RIOX1 RNF146 RPTOR RRN3 RUVBL1 SACM1L SAFB SAP18 SAR1B SBNO1 SCUBE2 SDF2 SDHAF2 SEL1L3 SF3B1 SIK2 SIVA1 SLC1A5 SLC25A16 SLC2A10 SLC41A1 SLC71A1 SLC7A2 SMARCA5 SON SPAG16 ST6GALNAC6 STAT1 SYNCRIP TANC1 TBC1D14 TBC1D23 TBK1 TCP11L2 TFF3 TFPT TLN1 TMEM254 TNS4 TOM1L2 TOP2B TTI1 UCHL5 USP40 USP46 USP48 VPS37A XPO7 YRDC ZBTB21 ZBTB8A ZCCHC7 ZDHHC1 ZDHHC20 ZNF217 ZNF281 ZNF326 ZNF562 ZNF668 ZSCAN9

Column: pone.0145013.s012.docx-2-Gene_symbol
Genes (41): AIMP2 AMT BAMBI BCAS1 CHLSN CHRNA2 CRY2 DDX60 DYSF GKN1 GLTPD2 HLA-DPA1 IL9 ITGB1BP2 KLHL42 KRTAP10-12 LTA METTL17 MGP MTO1 MYF5 MYH1 NECAB1 OR1A2 OR6C65 PEG10 PSMB9 RHOXF2B SCN3A SIGLEC12 SIRPB2 SMC1B SP5 SPPL2C STARD9 STS TAMALIN TMEM74B TNFRSF17 VEPH1 ZNF486
